Paper: PMC10679349
Source: Rummagene, which extracts columns of genes from supplementary tables. Genes are given as human symbols even where the study used another organism, and not in the table's order.

Column: Table_2.xlsx-top_200_RNA_exclusive_BALL-Gene_ID
Caption: Click here for additional data file
Genes (151): FBN3, BTG2, ASMT, NUDT4, CDKN1C, FASN, ZBTB49, ADGRE5, TMBIM6, ASPM, RPN2, TNFAIP3, RER1, TNIP3, ZFAND4, ADGRG4, ELF5, SPAG9, USP22, MORF4L1, SERPINE1, CASTOR2, ZDHHC1, IRX2, POGK, PIK3C2A, MACO1, GALNTL5, TMEM71, PNISR, LRRK2, SAFB, CSK, CHD4, GOSR1, CLIC2, CCNYL1, ZSCAN18, DUSP11, ACYP1, C3, TBC1D13, MSH6, LOC102724250, PLD3, S100Z, WDR31, FAM227A, GAA, RDX, NBPF26, TSEN15, MELK, LYPLA1, MTMR4, RALBP1, CARD8, ZNF33A, ZNF487, ARSH, ELK4, MMP17, BUB1, GOLGA5, NSUN3, TJP3, MRPS31, EZH1, H1-5, ACSM2B, AP3S1, CCDC66, ESPL1, C3orf22, KIF19, PAICS, PGAP6, PELI3, A1BG, DNAJC13, E2F1, COG2, OSMR, TTLL7, MIPEP, ODAD4, AMFR, MRM1, CPZ, GPCPD1, UBA2, RPS6, EFHB, AMBP, TGFB2, ZNF672, TYK2, ABCA5, PLA2G4D, GABPB1, CIZ1, BOC, SLC26A7, WASF3, CDC42EP4, CWC22, PMS1, PDHX, SMARCA5, PDE6A, MGST1, MAPK9, LRP4, EGR1, MPLKIP, PLA2G4C, PXT1, RPL8, MKX, PRDM5, NIBAN3, PHYKPL, CISH, SLC26A3, ELAVL3, NUDT3, TNFRSF14, HDC, ZNF599, ZNF320, SDF4, VASP, XPO1, STT3A, AXIN2, ANTXR1, FILIP1, CRTC2, TPT1, HCK, ENOPH1, H3C2, TRPV5, NFRKB, SLC16A9, EPSTI1, OGT, ARHGDIB, RHNO1, IPPK, PPP4R1

Column: Table_2.xlsx-top_200_RNA_exclusive_NCD-Gene_ID
Caption: Click here for additional data file
Genes (152): SETD4, CLPTM1L, POLA1, WDR1, NT5DC4, C16orf46, SEMA3C, JPH2, PWWP3A, GRK1, ACO2, PHB1, CHRDL2, SSH3, PPP1R1A, IKBKE, AFDN, CARD19, C2orf76, SUN2, KCNJ10, TNFRSF10A, CILK1, AVPR1B, KIF7, BASP1, EEF1D, PARP6, SIK2, PF4, DPY19L1, GPR137B, MDFI, NAT10, SATB1, KCTD12, SPATA21, NMBR, EFR3B, ATP1B1, HTR2A, SIRT6, HOXB7, NEXMIF, ADAMTS7, EHD1, TEX30, SERTM1, ENDOV, SCN8A, SLC25A37, SYNJ1, LOC124900866, HAS3, DPYSL4, CSNK1G2, ZNF70, ZNF414, CNTN3, HCN4, STAP2, GSX2, USP33, IGSF3, N4BP2, MARCHF6, KCTD20, ZNF384, PPP1R3E, AQP12A, COG7, CNPY1, LIPG, TUBB1, WDR81, C1orf167, RAPGEF5, CAMK2B, SKI, CNDP1, GRM3, DCTN1, SYNGR3, SCN5A, POLDIP2, MRPS6, ENPP7, CEP55, NRGN, TDRD1, CCM2, CASC3, TLR4, NAA10, RAD17, MPP4, ZNF202, DGKQ, ZNF865, TOLLIP, GIGYF1, PDE5A, SECISBP2, SMKR1, DHH, CUL1, SOX15, PRKCZ, PARP4, HTR1F, TIMM44, PHF21B, TLE6, OTUD5, SEMA4B, EAF1, ADAMTS13, ARAP2, SEMA4A, SNX12, STXBP5, MOAP1, ZNF217, MAST2, ARVCF, POMT1, UBL4A, USP25, B2M, LAMB2, ANKRD12, SPINT1, APIP, CLEC4C, STUM, LRRIQ1, ZNF366, GRAP2, HPS6, CHIC2, FTSJ3, RSRC1, FIBP, RENBP, TINAG, CTDP1, CDR2, BTC, ERAS, WNT5B, GABRR2, PKP3

Column: Table_2.xlsx-zscores_top_100_NCD_BALL_exc-Gene_ID
Caption: Click here for additional data file
Genes (75): ZBTB49, PGAP6, CCNYL1, BUB1, TSEN15, TPT1, BTG2, GABPB1, RPS6, POGK, DNAJC13, TTLL7, RDX, CLIC2, NUDT3, A1BG, PPP4R1, MSH6, IPPK, FBN3, ARHGDIB, USP22, H1-5, GPCPD1, TGFB2, ESPL1, SDF4, WDR31, S100Z, NSUN3, TNIP3, VASP, CHD4, PDHX, MGST1, MORF4L1, MKX, LRRK2, FASN, WASF3, NIBAN3, NUDT4, CASTOR2, ODAD4, AP3S1, TJP3, C3orf22, CPZ, CRTC2, ANTXR1, SPAG9, PLD3, ZNF599, PNISR, IRX2, ADGRE5, MIPEP, ZFAND4, ENOPH1, RPN2, CSK, TMBIM6, E2F1, C3, UBA2, PELI3, ZSCAN18, HCK, EPSTI1, PRDM5, GALNTL5, FAM227A, MMP17, GOSR1, RER1

Column: Table_4.xlsx-Results_for_ball_exclusive-Unnamed_11; Table_4.xlsx-Results_for_ball_exclusive-Unnamed_18; Table_3.xlsx-p-values_of_GO_and-Unnamed_11; Table_3.xlsx-p-values_of_GO_and-Unnamed_18
Caption: Click here for additional data file
Genes (54): TDRD1, SLC25A37, HCN4, SCN8A, ENPP7, UBL4A, DHH, GSX2, ATP1B1, SEMA3C, CUL1, HTR2A, TLR4, CEP55, DCTN1, PKP3, KIF7, LIPG, USP25, SKI, KCNJ10, PARP6, HOXB7, NRGN, CCM2, CAMK2B, SEMA4A, GPR137B, SYNJ1, OTUD5, PARP4, USP33, SECISBP2, SPINT1, SEMA4B, WNT5B, SIRT6, CTDP1, CSNK1G2, EHD1, PDE5A, AVPR1B, SYNGR3, WDR1, TUBB1, PRKCZ, PHB1, EAF1, DGKQ, BASP1, JPH2, IKBKE, SCN5A, ARAP2

Column: Table_4.xlsx-Results_for_ball_exclusive-Unnamed_17; Table_3.xlsx-p-values_of_GO_and-Unnamed_17
Caption: Click here for additional data file
Genes (55): NRGN, HOXB7, DGKQ, PKP3, PARP6, HCN4, JPH2, EHD1, HTR2A, TLR4, SKI, SPINT1, SEMA4A, SYNJ1, DCTN1, CAMK2B, SCN5A, ARAP2, SCN8A, SEMA3C, WNT5B, SIRT6, GPR137B, KIF7, WDR1, SLC25A37, LIPG, PHB1, GSX2, CSNK1G2, OTUD5, ATP1B1, CUL1, PARP4, CTDP1, PDE5A, TDRD1, USP25, CCM2, TUBB1, IKBKE, ENPP7, SEMA4B, EAF1, DHH, SECISBP2, PRKCZ, UBL4A, BASP1, SYNGR3, KCNJ10, CEP55, AVPR1B, USP33, ID1

Column: Table_1.xlsx-Z_scores_and_Log2FC_for_Fig_5B-Gene
Caption: Click here for additional data file
Genes (41): FAM234B, BUB1, ZNF782, NPM1, CNIH3, CAVIN2, CBR4, MBNL3, SIK3, DUX4, ASZ1, THSD1, ARFGAP3, CLK1, EHD2, RUBCNL, CCDC66, GCNT3, UQCR11, CIRBP, MED12L, HLA-B, TUBB, LIN7A, PARD3, CCNL1, GSKIP, RXRB, MAGI2, MIPOL1, NBPF19, SLC16A14, PDE7A, NBPF20, NBPF14, ATP10A, NFYB, CDR2, CAMK1D, NBPF10, POGK

Column: Table_1.xlsx-Z_scores_and_Log2FC_for_Fig_5C-Gene
Caption: Click here for additional data file
Genes (149): SLC16A14, NPM1, CLK1, CIRBP, MAPT, CIB2, MSH3, CPNE9, HLA-B, CAMK1D, H4C5, TUBB, TICAM1, PACSIN1, NBPF26, CCDC158, RNF217, IL17D, MCU, CNGA4, RPL35, CDCA7L, ARHGAP27, THSD1, RHNO1, COG6, CDH7, CHURC1-FNTB, LCK, PRKD2, IGH, RAB7B, SLC15A1, ARPC2, TMEM70, PROS1, H4C2, NFYB, EHD2, SIK3, ARFGAP3, EMILIN2, POGK, ZNF674, INHBA, NBPF19, XG, RFX1, NBPF1, CCNL1, EGFLAM, FOXM1, DNMT1, CALCOCO2, ZNF782, PDE7A, QRICH1, PLPP1, ASZ1, CAVIN2, SNTG2, UNC79, CBR4, SH3BP1, NBPF20, WDR31, XXYLT1, SPDYE14, MBNL3, CDC34, DUX4, MCM7, TTBK1, DOCK8, HDAC9, CNIH3, COQ5, PLPPR5, TMX1, WDR33, LIN7A, KLHL4, ANKUB1, NBPF14, NME5, MIDN, STAG1, NUF2, BUB1, PRKAR2A, PYY, RUBCNL, ABHD16A, ZNF124, RMP64, ZC3H14, DNAH3, ATP10A, CLSPN, DCUN1D2, OR2M2, HLA-C, AFF1, TIMMDC1, RIOK3, IGF2R, LRRN2, KCNH5, FAM234B, TMBIM6, SLC33A1, H4C3, HIRA, NBPF10, THRB, EIF2B2, RTN4RL1, CCDC66, CYTIP, ADRB3, GSKIP, KSR2, GCNT3, UQCR11, NVL, PARD3, MIPOL1, UBASH3B, TMEM138, LY6G6F-LY6G6D, RXRB, CAD, MED12L, TNFRSF1B, KIR3DL2, PLCE1, PIK3CD, URB1, PGM1, SMOX, PRDM6, HEATR4, CDR2, ATP5MC3, RUVBL1, TMEM26, MAGI2, SELENBP1, ATAD5

Column: fonc-13-1272883.nxml--mRNA_target
Caption: using miRcode and miRwalk. We found lncRNA:mRNA, pairs instead of miRNA: lncRNA:mRNA triplicates ( **Table 3**)  List of potential long non-coding RNA (lncRNA): messenger RNA (mRNA) pairs of competitive endogenous RNA interactions for differentially packaged RNA transcriptsASZ1BUB1ATP5MC3ATP10AATAD5ABHD16AARPC2ARHGAP27ARFGAP3ANKUB1AFF1ADRB3
Genes (12): ARHGAP27, ATP10A, ADRB3, ABHD16A, ARFGAP3, ANKUB1, ATAD5, ARPC2, ATP5MC3, AFF1, ASZ1, BUB1

Column: Table_5.xlsx-Sheet1-Unnamed_1
Caption: Click here for additional data file
Genes (1988): HS3ST3A1, LMBR1, SYNPO2L, ZFPL1, PHAX, PLEKHG7, BRWD3, IDE, LRRK2, DDI1, C2orf69, TMEM128, HDX, ANKRD10, MANEA, FKBP4, CLPX, PERP, DHX33, ZNF45, RBM44, TP63, CXCL2, RAD50, HNRNPA2B1, FAM193A, B3GNT5, ZFAND4, SANBR, GNG5, DDX19B, TRAPPC10, GADD45A, BCL2L14, ANKRD28, GRAMD4, HDIP1, FGD4, LCTL, PPP1R15B, ELK3, SIPA1L2, IRF5, GLIPR1L1, CC2D2B, WDR45B, GIPC3, CXCL13, ARID1B, SBF2, MTMR6, GALNT1, CCDC174, VMA22, FGD6, DGAT2, SALL3, ZNF563, LATS2, FOXJ3, ZNF521, APBB2, ATF7IP2, ZNF286A, MPDZ, CCDC88C, MACF1, SLC39A12, FCRL1, ATXN7, CLDN1, EGF, NSD1, PARVA, AMOTL1, IL13RA1, HAND1, FHDC1, IMMT, FCGR2B, RREB1, DKK2, FAM114A2, KMT2E, KLHDC10, HMGA2, SMARCD1, PRKACB, CREBRF, ARHGEF33, AP3B1, MBNL2, F2RL2, ZNF670, IRS2, UTP6, TTC21B, RUFY4, KIAA0753, ZNF117, ZNF98, GANAB, SMIM13, RDH11, ELL2, RNASE7, SPRED1, PITPNA, FHIP1A, XRN1, PHKB, MED13, RAP1A, BID, NPR3, TOP2A, KBTBD3, ZEB1, ANO5, SIGMAR1, PLEKHM1, UBE2K, CUL4B, GOLGA8B, OAZ2, UQCRB, KCTD8, NCOA2, GPC6, GLRA3, WRN, CUL5, PTPN14, MBNL1, ZBTB20, MIPOL1, ARL5B, PTCH1, TYRP1, THRSP, JMY, OSBPL8, PSIP1, OR2H1, ARGFX, SPOP, HTR2C, MS4A1, VN1R1, SLC38A4, UACA, TRIB2, STAM, RIF1, LPP, CEP76, EREG, TMEM260, MMP19, NHSL3, MAP9, PELI2, ZBTB21, RBMS2, SNX16, KLF7, CERS5, BRWD1, GHITM, LCOR, NF1, APBB3, SPRTN, STEAP2, RNF103, ZNF518B, ZBTB41, PANK3, MRPS35, SLMAP, KDM1B, DCUN1D4, SFXN1, PCMTD1, PEX19, P2RY13, DSC2, TRIM66, SNRNP48, GFRAL, ZBED11, PCNP, PAG1, LRATD1, TMEM132B, ATP2B1, SLC16A7, FAT1, ABL2, ARF6, PRRG1, PRDM16, PAWR, ZNF831, UGT2A3, ARID3B, IDI1, ZFHX4, ATRN, BET1, PAPPA, DCAF17, REEP1, CCNL2, GALR1, INPP4B, CYB5R4, ZNF605, APBA1, KRAS, LACTB2, ADSS2, ADH7, RASGRF2, LIPT2, DYNLRB1, HAPLN1, CATSPERG, SMIM17, FZD1, NDUFB4, FAR2, ZNF300, MEIS2, LRRC58, LMAN2L, NCS1, PARP11, ZNF253, ELAVL4, SLC30A7, VGLL2, CCNJ, CAMK2N1, KPNA1, VASH2, ZNF451, CCSER2, MCM9, MCTS1, DMC1, BDNF, RPP14, FOXN2, ADAMTS3, ACTR1A, DPY19L3, CALB1, GPR82, PTCHD3, SERTAD4, SPDYA, IGF2BP1, ZCCHC14, RPS6KA6, TAF7L, PPP2R2C, EML6, DLX5, ZNF234, CSNK1D, CACUL1, FOXD4L3, NEU3, TAF1A, ADAMTS17, CCNC, CATSPERB, CEP135, ZNF148, GOLGA6B, CDS2, RPRD1A, TBC1D16, CTRL, PAPOLG, PTCD3, ARL14, ERP29, CDC34, TCERG1, ARSB, SP3, CBFB, FOXO3, SAMM50, MLF1, AFF1, AMER2, FIGN, DEPDC4, ATL2, MRPL19, FBXO28, EPDR1, B4GALT1, YIPF4, DNAL1, SUSD5, PUM1, EEIG2, SPTY2D1, PCBP1, DNAJC10, ACAD10, PDE8B, FBXL3, UBE3A, GXYLT1, NAIP, GLI3, AMD1, SLC2A2, ANKRD49, LRIG1, AFM, LZTS1, GOLGA8M, CD55, SAMD4B, ZNF195, CCDC126, LONRF2, LMX1B, TFRC, NAA25, CACFD1, SLC6A14, DLK1, DMXL2, SRSF2, HYCC2, NBEAL1, TSHZ2, RNF2, DDX23, SCP2, KIAA1549L, TMX3, SMCHD1, ABLIM3, FURIN, PLEKHG4B, SPTBN1, AGFG2, GPR155, TAF9B, NAA50, CSDE1, BZW1, FBXO33, SPDYE1, HYCC1, ZFP91, ZIC3, YIPF6, ARG2, PKIA, TP53, ATP10A, SOX11, TMEM59, STC1, L3MBTL4, ZNF512B, CNNM1, EDN3, IRF2BP2, XDH, NTRK2, CACNB2, GYG2, ZNRF2, USP1, WDR72, CAT, SRSF5, SIRT7, AKAP19, TRDN, KCNH5, SEL1L, AEN, EZHIP, CBFA2T3, AKAP11, ZBTB4, ABR, RASL10B, ZNF138, WDR82, DLG5, AGR2, KLHL42, HSPA4L, TSPYL5, ZBTB8B, YWHAQ, SMAP1, PDCD6IP, EFR3B, MON1B, ZNF564, UPK1B, CSNK1G3, GABRA2, TP53INP2, GOLGA8O, CPEB4, CSAD, DDX3Y, CEBPB, ARID5B, FER, NUMA1, IMPG2, VEGFB, MACIR, SRPK1, TET1, NRP2, AHR, ATP8A2, FRMD3, PIKFYVE, ERC1, CYCS, ISCA1, RAB32, ZNF680, POLR3G, TRPV3, NOX1, NR6A1, AHCYL1, FAM177A1, ENTPD1, XKR6, APOOL, CISD2, ZNF366, B4GALT6, STON1, UFSP2, MFF, EN2, ANKRD52, ZNF800, DDO, TRMT10A, SLC35B4, SLC34A1, YME1L1, EIF5A2, CLEC1A, FMNL2, DIXDC1, PSG8, NIN, ACSL4, RAB21, ASF1A, SCG3, GLRA2, RPS6KA3, ZBTB24, RBM8A, DHRS9, ATP6V1B2, SPRED3, PPP4R2, USH2A, AEBP2, RASAL2, CALCRL, ARHGEF10, CUL3, RTN1, TBCE, TTPA, ZNF180, RAB3B, KCNN4, SMIM14, ANGEL2, FLI1, POLR3A, PLAG1, RBMS3, PLXDC2, ZCCHC9, KDM4D, PEX2, TAT, EPS8, CAMK2N2, ARRDC3, PDS5A, SYNJ1, MSANTD2, TRPC6, NGF, TMEM33, TRERF1, WNK3, KAT6A, CASK, URI1, MXI1, ZHX1, KBTBD6, CDH11, CANX, CMIP, GNAQ, MGAT5, GCFC2, MARS2, PCSK6, CIAPIN1, SERINC5, TRAT1, HNRNPK, IKZF5, INPP1, PEAK1, UBE2D2, SPATA18, FMN1, NEGR1, SYNCRIP, DENND6A, DPPA4, CEPT1, RNF222, ATAD1, HIC2, SEC62, XRCC3, BAG5, OTUD3, HIBCH, SEC24D, P2RY14, ZNF516, NCAPG2, PRR23C, EPSTI1, PCDHA11, NIPAL1, TXNRD1, PCDHA6, IDS, RNF138, HINT3, ESYT3, CCR2, XG, TAB2, PAQR3, GABPA, ST6GALNAC5, SMIM12, P2RX5, AKAP5, VAPA, FAABTP, MAPK1, ZNF596, HEYL, SATB1, GPR12, GLG1, THSD7A, DDX19A, EI24, C5orf15, ZIC4, PPP2R5C, ZNF514, CCDC141, HGF, RBMXL1, MBNL3, SLC39A5, SH3RF1, TNFSF11, ZNF302, TTLL7, CDH6, AZIN1, AQP4, LIX1, THBS1, LLGL2, IPMK, RB1CC1, RNF180, BCLAF1, RCSD1, RALGPS1, MRPS10, CAMSAP2, SSR1, KCNJ11, BMP2K, TMEM209, SRR, TFAM, CNTD1, SENP7, DHX36, MAPKAPK2, AVIL, LYSMD3, ZYG11B, RIMBP2, WASL, ERCC3, LSM14A, VTA1, SWT1, TTC33, TTF2, MDM4, NSMCE2, CEP85L, PCDHA2, HP1BP3, SHC3, CNOT6L, SYNPO2, YPEL5, SLX4IP, CA10, CASP7, PDE8A, PDHX, ADPRM, UNC5D, CLTC, GNB1, FAM149B1, FMR1, RNF125, CCNT1, GNA14, SYCP2, RNF217, USP15, GBP7, CTSE, C19orf12, INSIG2, KBTBD11, VIP, PPIA, PBX3, SH3D19, AK3, ZNHIT6, MAP3K7, LAMA2, DPY19L4, ACLY, KDM5A, TCP1, ST6GAL2, PALLD, CTSS, KCNJ2, UBXN7, KIF3A, TNPO1, DDAH1, WARS1, GOLGA8H, ZNF497, ZNF225, BAD, CDH7, DLX3, USP45, DNAJC3, CLRN3, PHACTR2, ZFY, KLRD1, RAB5A, SYNPR, MELK, NCEH1, SIN3A, RBM12, DPP6, PVR, ASB4, L3MBTL3, CSMD1, SNAP91, RP2, USP33, CYBRD1, ZNF503, OLFM3, CCDC71L, LHX1, MYEF2, CDC20B, SPOPL, RASGRP1, HNRNPR, TSLIG3B, CHD6, LIN28B, NUBPL, PCDHAC2, SPO11, KBTBD12, SAMD4A, SALL4, ARHGAP20, CREBZF, BBS7, ZNF577, CYRIA, CROCC, SMCR8, LRRC8C, ABCG2, PCDHA5, GOLGA6A, PPIL4, PALM2AKAP2, GRID2, SLC38A9, NUP153, DESI2, ZBTB43, ITLN1, MAT2B, ZNF750, SREK1, CA13, IFT80, PIK3C2A, ST6GALNAC3, PGRMC2, SOHLH2, AKR1D1, GTF3C4, RYBP, DERA, HAPLN4, TMEM65, ANKRD12, RCC2, IL1A, RGS1, STX16, BLTP3A, ZER1, MID1, RNF11, USPL1, LUM, AIFM1, ADAM10, PCDHA13, STXBP5, NRARP, PTPRN2, TMEM52B, ENTHD1, SCG2, TRIM62, CTDSPL2, ITPR2, ITCH, SLC52A3, PNISR, COL12A1, HOXA10, PREX2, KLF6, HOXD10, RSRC1, ELOVL2, IGSF3, MYCN, FOXD4, MS4A6A, BLOC1S3, SETD5, RABGGTB, TSPAN3, HADH, LEPROTL1, KCTD6, CCT6A, RAB6C, DCLK1, PEX26, REEP5, TOP2B, RBL2, MRPS18C, SEMA5B, KCTD12, TMED5, UBA2, ADRB2, EED, TRIM2, SCAPER, ZFP36L2, BARD1, MED8, SV2A, ATP6V0A2, TRPS1, MYO5A, EDIL3, THUMPD1, INCENP, TBX15, ZNF696, UBE3C, SNX18, IRGQ, STX3, SNX2, SOCS4, KCTD18, ERLIN1, NAV1, ADO, DMRT3, SCN3A, RAB27A, KCNH7, BNC2, POU2F2, PCDHA1, ARPP21, ODAD3, CCDC117, AFF4, ABCC4, ZNF280D, UGT2B15, GOLPH3, LRCH2, YY1, RABGAP1L, SNX25, TMED6, GPR68, AGFG1, POU2AF2, SNTG1, EDEM1, SAMD5, MFSD6, AMMECR1, MRPL42, LIPA, ZNF136, LAMP2, MCF2L2, EPPIN-WFDC6, MYRIP, RBM39, SIDT1, RILPL2, GSPT1, SLC16A6, SCN9A, POMT2, NSUN4, YIPF5, FAM117A, SIMC1, CEACAM6, DCBLD2, PODXL, CALM2, DNAJC15, SMIM3, INHBC, GABRG1, CREB1, HHAT, EEA1, ZPBP2, QKI, ARMC8, PXK, MDFIC, SLC51A, LRIG3, NANOS3, COX11, OR2L13, NALCN, GPATCH8, PPP2R3A, UBA6, HCN1, CRCT1, TPM3, TKTL1, PUM2, IGDCC3, GMFB, PLA2G3, EIF1AY, BNIP2, RSPO3, SIX4, HELZ, SPIN1, UBR3, AP1S1, SLC30A4, MEF2A, ZNF793, HEMK1, KIN, ZNF519, PIEZO2, PAPOLA, BAG4, GABRB2, GOLGA8J, ZNF875, LTN1, PLG, TMEM243, LIMS1, TNFSF15, NUP43, NPY1R, TNS1, SSBP2, ANKRD26, MLLT3, PTPRE, SPATA2, PAX9, DPH3, FREM3, UBE2W, ZNF639, WNT9B, TMEM68, FOXD4L6, TRIP12, PWP2, GOLGA8A, FAM120A, CTTNBP2NL, SLC15A1, TMBIM4, TLX2, GBP1, UGT2A1, GJA3, EMCN, PARD6G, C1GALT1, HSPA1B, RNF20, RNF13, ANKLE2, C18orf54, FLRT3, TMEM248, ARK2N, MAPKAP1, UPRT, CCNG1, SLIT2, SASS6, ZBTB5, UHMK1, SDAD1, FGF12, CENPK, MON2, RAD51B, SF3B1, CCND1, GPAM, ATP6V0D2, RAB15, NT5C3A, GRAMD1B, CLVS1, B3GNT2, CDIN1, CBX5, KIF4B, CELF1, LUC7L3, USP8, ERP44, CAMLG, FBXL12, MMP8, ZFP36L1, GGNBP2, PARP14, MAGI2, AP1S3, DPP10, CCND2, FAM199X, MCPH1, SECISBP2L, FZD5, ATP6V1A, PRR15, PPP1R3D, FAM221A, OSGIN2, OGFRL1, DTX2, CEP350, DSCC1, SCIMP, RAB14, XKR8, UBE2N, AIMP2, PRKAB1, CCT8, RHEB, MRFAP1, METAP1, PCDH9, ADAMTS8, POF1B, ZNF776, DDHD2, F2R, TMEM38B, SHMT2, N4BP2L1, PER3, PSRC1, HOXD13, GOLGA6L4, SPCS2, RAB11FIP1, ARHGEF39, ZNF510, PTPRD, IL17RD, ZNF681, VTI1A, ZNF28, TRABD2B, DPP4, HLCS, TGM3, GOLGA6L10, PHF23, SLC1A2, CA7, MITF, GOLGA6C, STAU2, ABT1, SOX10, DYRK4, SESTD1, CYP26B1, TBL1XR1, HSPB6, SLC1A3, MFSD2A, PCDHA4, IL6ST, PARP4, MTOR, CLVS2, AP1AR, MAK, IL33, SLC35D2, LGALSL, RBM41, ITFG1, RRS1, FANCL, NFKBIZ, YARS1, KLK12, NR1D2, ABCA1, VMAC, PPM1A, TAX1BP1, PGBD1, AHCY, ANO6, HRH2, ZNF100, DDIT3, PBX1, TRIM49C, GCK, OXR1, DOK6, RPGRIP1L, PTPRC, DARS1, COIL, ATF1, CHN2, STRN, MAN1A1, STARD7, PLCB1, MBTD1, NFAT5, ARHGEF26, NFYB, TRPM7, CHIC1, SLC10A6, LGI2, GOLGA8R, PCDHA9, TRIM71, ADHFE1, OR51E1, TRIM13, FBXO6, PDP1, ZNF84, CIAO1, DCAF4L1, ZNF461, PTPN4, HOXC8, AVPR1A, SLC15A2, PRSS16, INTU, AGO3, FZD4, RBM46, TMEM167A, DLX1, PTP4A1, CCDC50, PPTC7, CGGBP1, FYRD1, DCAF7, EIF1, GOPC, COX7A2L, ARHGEF38, BPTF, POLD3, ALCAM, ZNF697, HIF1A, ZNF711, OSTM1, BACH1, ELOVL4, PLXND1, PCDHA7, ATP13A4, SIPA1L1, PAIP2B, ICOS, TAOK1, PCSK5, UBFD1, PRICKLE2, KIF2C, PTEN, PREP, CER1, MMP16, PIP5K1C, SUDS3, DENND11, PPP3R1, CSMD3, GRPEL1, KLF2, DUSP8, CHL1, ZNF177, HNRNPU, WRNIP1, PCDHA3, TRPM6, SPRYD4, CCDC112, DCTN5, COL21A1, CXCL14, USP37, LAMA4, C16orf95, KIF11, ZNF660, CMTM6, CPEB3, CBX7, CA8, CRB1, GPX8, HORMAD1, PYGO1, RHOA, KATNAL2, HNRNPF, ZMYND19, OXNAD1, ATP1B1, ASH1L, CCNT2, PACRGL, SEC63, FOXG1, MACROH2A1, GLIPR1L2, PLCG2, TSC22D2, SYCP1, CDC42SE2, ZC3H12C, TENM1, PSMB2, RNF169, PABIR1, CDK19, SLC30A6, SLC18A2, PDXK, ORC6, ZNF493, MAPRE2, ARHGAP26, WDR43, FMO4, FAM135A, ALPK3, ZNF367, LRPPRC, SLC30A10, DCAF10, GRM5, WNT16, BHLHE40, PANK1, HDHD2, PHF14, RASSF8, DDX6, SERBP1, SCAI, HRH1, CMSS1, PRDM1, SLC25A21, CHP1, RPAP3, AAK1, ZNF365, BTAF1, CDH2, MTDH, NCKAP1, MYL12B, POLR1F, KCNJ16, NRXN1, IL7, ADARB2, ASB1, SLC5A1, ACTB, HEBP2, EYA4, UBQLN1, TNRC6B, GOLGA8N, ATP2A2, DPY19L1, MFN1, TEAD1, CENPQ, GPR65, LRATD2, RTN4IP1, DMRT2, MTMR4, NOD2, TOM1L2, GATM, C18orf63, SLC38A1, REPS2, DEK, PPP5C, LINGO2, SNX10, C2CD5, MROH8, RAI1, HERC4, ZXDA, CMPK2, ZNF319, ELK4, AKAP6, GPCPD1, PIGN, NPAS3, KLHL8, BIN3, TBC1D22B, KLK4, AGAP1, GCNT1, STRAP, GM2A, ELMOD2, PAFAH1B1, PRSS56, ST8SIA4, SRRM2, DNAJB6, CD27, CREB5, FAR1, MTA3, CCP110, ZNF202, KISS1R, ZNF582, ZNF708, RNF144B, GFPT1, PAQR5, CHRAC1, NT5DC1, SESN3, MUC15, BTBD3, TTC7B, DDX5, TGFBR1, SMIM8, PGM2L1, PRSS22, FGFR2, PACC1, ANXA5, ZNF445, ITGA11, BCL6B, PLEKHA5, TMEM185A, LYRM2, GFAP, ZNF618, KCNS2, CERS6, ING5, MSL3, E2F6, SFR1, YTHDC1, PPP1CB, WDR64, E2F3, ZBTB35, FAM227A, NR3C1, ATF7IP, TBL1X, ALG10B, SV2B, PCCB, MAVS, KIF18A, TMTC2, XPNPEP3, RHBDD1, VPS36, CARF, STK17B, CADPS2, MPP7, LRBA, SLC7A6, BOLL, MED12L, FOXP2, COL5A1, GATA6, BEND4, TM9SF2, SLC30A5, STRBP, TXNDC5, VEZT, SKA3, SP4, BPNT2, UBL3, MAF, PCDHAC1, GABRR2, CCL7, PLAGL1, TM2D2, SLC38A2, HACE1, ABCD2, HEY1, GPATCH2L, ZNF264, RBM47, MAPRE1, CANT1, CAND1, ZNF257, DOK7, SNAPC3, AKT3, FAM91A1, GOLGA7, WDR75, TASL, GRIK2, EIF4E, TXLNB, MCMDC2, RUNX2, ALDH9A1, MAP2K1, TWF1, XYLT1, TMPO, POT1, TEX12, ZNF431, MICU3, SAP30, PHF20L1, NDUFB5, NSL1, UBE2H, SLIT3, CARD6, SHC4, KSR2, LGALS8, STK24, IFIT1, GNGT1, KLHDC8B, NAPEPLD, REL, KNCN, NOG, ADCY1, TRIM48, ID4, MKNK2, CEP97, FBXO45, STK17A, PCDHB15, NRG1, HAVCR2, TBC1D9, MSI2, GAPVD1, HNRNPDL, COMMD10, GOLGA8K, MRRF, BEND2, ZMYM2, LZTFL1, OSGEPL1, PHLDA2, LNX2, ANKRD40, CADM1, RBPMS2, USP44, TRIM23, DCUN1D5, KLHDC1, HEG1, CREB3L3, FZD3, CCNY, F5, MCM3AP, ANKRD62, SPRY3, AFAP1L1, SORCS2, CTHRC1, NRP1, AFAP1, TNFSF9, PCF11, SPOCK3, CNNM3, TMEM181, QTMAN, ZC3H12B, UBR7, ADD3, TFAP2A, TCF4, GULP1, KCNN3, ABCB11, SDC2, ZNF20, ZNF197, TMF1, SLC5A3, ZNF772, TRAF3, UNKL, CHML, GPR183, SALL1, ARL5A, RUNX1, SON, LTBP1, PEX11B, PAQR7, IGF2BP3, ATOH8, LHFPL1, RAPGEF4, FRYL, TMEM179B, PPP1R3B, RAB7A, EIF4A2, PWWP2A, SLC35A1, MRPL9, PDE4D, DENND4C, ACADM, KCTD21, GLS, ACVR2A, IMMP2L, DIDO1, ST6GALNAC6, INO80D, CSRNP3, IFT81, SNX1, B4GALT2, USO1, CYFIP2, SUV39H2, UBB, AMOT, CMKLR2, LMO4, ABRA, BLOC1S4, CBLL1, RPL28, XIAP, EXOC5, ZNF704, ZNF699, ALOX5, OSM, ITGB6, CD200R1, ONECUT2, FMN2, PHIP, SPTSSB, WWC3, GDF6, MSR1, SLC43A2, TRIM49, FSTL5, MAGEE2, AIMP1, IPO5, SLC44A5, NAP1L5, TCFL5, FGF1, NLN, CYBB, NYAP2, VANGL1, BCL2L10, TANC1, UNK, DGKH, INTS2, TMEM87B, ZMAT3, CPM, WNT5B, SIRT1, ERBB4, AQR, GTPBP8, HNF4G, ZBTB22, FOXA1, CDC25A, AKAP17A, CERS3, TMED7, SH3GLB1, PEX7, LIN9, PKDCC, ZDHHC21, FIP1L1, FOXD4L1, BEST4, MATR3, LMAN1, FXR1, CPSF6, SAMSN1, FLT1, FBXO36, IER3, S1PR1, ZZZ3, ECHDC1, NMT2, CDK17, CLDN12, NAPG, CNKSR2, TMOD3, TMEM97, DSTN, GARRE1, SIGLEC5, STAC2, TEX261, SS18L1, DNAJC27, PDK3, VPS37A, CEP57, ZNF483, SLC30A8, CPEB2, USP6NL, CDC42BPG, IPO13, BEND6, DMRTA2, A1CF, SAMD8, C2orf68, PCDHA10, PNPLA8, PKD2, ZNF827, USP38, ZFP62, MAP4K5, KANSL2, TSPYL1, CDCA3, ISOC1, PTPRK, SPDYE3, CEP85, RBM3, SEMA5A, EDNRA, MND1, EHD3, LRP12, PDSS2, B2M, ESYT2, ZWILCH, ASB14, MAP3K3, PRPF38B, M6PR, MAP1LC3B, TSTD2, DNAJB14, KREMEN1, MAP3K2, ZNF703, C12orf56, ZFP37, HOOK1, TMEM135, ZNF678, IQCB1, PPARA, FBXL4, ACVR1C, PIP4K2A, LPGAT1, SIX1, TMEM237, STXBP3, NUDT12, ZNF492, DHX15, AP5B1, FUT9, TET2, RAD18, PDSS1, CYTH3, PEG10, CAMK2G, LIFR, NADK2, CAAP1, BICC1, ARHGAP24, GOLGA6L9, CBLB, LOX, CSRP3, PTAFR, UTP23, STYX, ING1, MYO5B, RUFY2, AHCTF1, C5orf24, TANGO2, TPK1, OPA3, SLC25A15, SH3BP2, HOXC13, POC5, BMP2, MYT1, PDE6H, SBNO1, FGL2, ANKIB1, LRRC7, TREML1, PURA, SLC35E2B, PLSCR4, KLHL15, PTPN9, HECA, TSPAN12, ZNF345, NRN1, TGOLN2, SENP6, PIGA, GLT6D1, AQP7, ZSCAN25, MKLN1, NSUN6, IREB2, ACVR2B, MPP4, ZNF382, CCDC85A, OSER1, NSFL1C, HIPK1, RUNDC3B, CSF2RB, DACH1, FBXO21, NDST1, IL2, MAP3K1, ASCC3, CNR1, DCUN1D1, DICER1, SLC4A4, HSPA12A, ARL4A, PIAS2, PRNP, RECK, EYS, NPVF, CBLN2, PIK3CA, ZNF608, LIMD2, IL5, COL14A1, ERC2, SLCO2A1, CTNND2, NLK, ATF2, RAB30, GDAP2, LURAP1L, ETV1, SLC10A7, USP43, OSBPL3, DCP2, PCDHA12, RTKN2, TPGS2, PCDH11Y, GOLGA6D, ALKBH8, VSTM4, COL19A1, ZCCHC24, AMN1, ZSCAN22, C8orf58, AQP1, SLC7A11, RAN, IQGAP2, PHF6, GNPNAT1, KDELR3, ACVR1, BLTP3B, TMCC1, ETNK1, FNDC3A, HEY2, RRP15, ZFPM2, KCNK15, KIF4A, PPHLN1, CCNB3, UBE2V2, STMN1, GPHN, NOVA1, SETBP1, ZDBF2, CCL2, DHCR24, ZNF185, DSCAML1, SERPINI1, C9orf153, PEX11A, FAXC, CEBPG, AP2M1, SLC22A15, TTC3, SLC35C1, DIS3, ZNF385B, NUFIP2, SLC23A2, GFRA1, IRX2, CELF2, ADAM23, ARHGAP18, CCDC169-SOHLH2, CDKN1B, RNF6, MARCKS, RAP1B, GID4, OMG, HMGN5, TRDMT1, HTR2A, GPR20, ARID3A, UBE2D3, JAM2, LCA5, OLAH, CACNA2D1, FAM169A, SETX, HS3ST4, FCGR2A, SLC5A9, ERMAP, CCDC6, GAS7, YOD1, CACNB4, SBSPON, MAPK6, IRAK3, DUSP16, ATP2C1, MAB21L1, C7orf57, NUP50, UCKL1, PSMC2, RIMOC1, EVC, NALF2, TMEM144, LILRB4, ZNF106, PTAR1, MED4, BLID, TMEM192, SPRY4, LSM14B, ST3GAL4, DIP2B, FCHO2, PTP4A2, KLHL5, ZNF597, ZNF260, RAB6A, FBXO41, PGM3, NETO1, RAB33B, SLITRK4, SPPL2A, ZNF268, DAPK1, PRSS57, SDHB, HSD3B2, PXT1, RUNX1T1, RRAGD, ZNF132, ASXL3, CADM2, FAM111A, PPP1R1C, RIPK4, ZMAT2, OSMR, PARPBP, TYW3
